Paper: PMC9943723
Source: Rummagene, which extracts columns of genes from supplementary tables. Genes are given as human symbols even where the study used another organism, and not in the table's order.

Column: mmc2.xlsx-ST2-Unnamed_4
Caption: Data S1. Tables S1–S8
Genes (24): COMT PRODH TANGO2 UFD1 CLTCL1 RTN4R ARVCF CRKL DGCR6 GP1BB DGCR2 SCARF2 ESS2 SNAP29 LZTR1 DGCR8 SERPIND1 HIRA CDC45 TBX1 SLC25A1 USP18 PI4KA TXNRD2

Column: mmc2.xlsx-ST4-Unnamed_4
Caption: Data S1. Tables S1–S8
Genes (21): ARVCF DGCR2 TANGO2 PRODH COMT ESS2 LZTR1 TXNRD2 GP1BB UFD1 DGCR8 SNAP29 USP18 TBX1 PI4KA DGCR6 CRKL CDC45 HIRA CLTCL1 SLC25A1

Column: mmc2.xlsx-ST8-Unnamed_1
Caption: Data S1. Tables S1–S8
Genes (10): DGCR6 DGCR2 ARVCF P2RX6 CLDN5 GNB1L CLTCL1 LZTR1 TANGO2 SLC25A1
